Paper: PMC4769529
Source: Rummagene, which extracts columns of genes from supplementary tables. Genes are given as human symbols even where the study used another organism, and not in the table's order.

Column: 12864_2016_2495_MOESM1_ESM.xlsx-YRI_Addiction_Summary-RegionName; 12864_2016_2495_MOESM1_ESM.xlsx-ASN_Addiction_Summary-RegionName; 12864_2016_2495_MOESM1_ESM.xlsx-EUR_Addiction_Summary-RegionName
Genes (835): GNAZ, AASDH, GLT8D1, NRXN2, GRB2, TRPC7, GCAT, TAAR1, PBX3, PLA2G10, FCHO1, PPP1R14C, EPHB4, GPHN, MAPK14, RGS17, ATP1A1, COP1, DNAI4, HNRNPC, SLC29A4, SH2D3C, SNCAIP, CALR, RPL3, NTRK1, CREBBP, IKBKB, SOCS7, HSD11B1, GRK3, ST13, ZFR, SYT4, ARRDC3, FOXP1, HINT1, GNG2, ALDH3B1, ATF3, KCNG3, CLTC, OPCML, OPRM1, CAMK2N1, TPH1, GPR12, FCER1A, GABRP, TMEM161B, MAP2K1, PRDM16, CHRM2, GMNN, HNRNPU, PLA2G2F, SNAP25, PRKAR2B, DCC, MEF2C, CHRNE, MAPK1, ANGPTL2, PDE1B, NPFF, LILRB1, GRIK4, NNAT, RORA, HTR1D, MAP7, MIEF2, ADH6, P2RX5, PER2, CACNA1H, GRIA2, USP45, GNAI3, CYP2E1, GRIK3, ALDH1L1, NAB1, SSTR2, TTC39B, LRIG3, DLGAP3, AVPR1B, CDH23, FMO5, BDNF, API5, ALDH1A3, PLXNA2, NHLRC2, UQCC1, KCNG1, SIGMAR1, TSPO, CCKAR, PTGS1, TFDP2, PRKACA, ARL15, PLA2G4D, UGT1A4, DPYSL2, NPR1, ORAI3, KCNE4, UNC5A, SCAF4, EZR, GRM8, CRHBP, PHF12, LEP, KCNA5, GRIK2, FBXW11, DENND2D, POLDIP3, ATL3, ZBTB41, GSTA4, SRD5A1, TREM1, PLA2G4B, DRD5, CHRM3, CALY, NAALAD2, TTLL1, MAB21L1, RGS9, MYO6, C5orf15, PGPEP1, ODF2, HTR2B, GRID2, RHOBTB3, THUMPD3, SLC6A9, NSG1, TRPC3, CA7, ADCY9, GABARAPL2, ACTR3, CDK5RAP2, MBLAC2, METTL2B, ARHGEF11, UST, BIRC6, NAGS, GNAL, PIK3CB, GCLC, GABRD, KCNMB1, GRK7, CPB2, SCN3B, PPARA, IL13, LIMK1, GNAO1, GPIHBP1, CMC2, KCNA2, SIRT5, NKD2, NR4A2, UNC5C, DDC, CRHR2, NEO1, NTSR1, NRP1, GFAP, KCNS1, HDAC10, SSBP2, THEMIS, CLASP2, SYT7, GRIA1, MEX3A, CREB1, AKR1A1, NIT1, SYT5, HTR1B, SCN5A, JMY, ALDH3B2, ALDH6A1, ARRB2, CAMK2B, SLX4IP, TRABD, MYH9, GCH1, PLA1A, CA5A, ALDH1L2, SLC6A20, NOS1, ZNHIT3, PENK, KIAA0513, CHRM4, QKI, NEDD4L, CAV2, HTR6, PLA2G4C, SCN1A, APOA1, DBI, GPSM1, SV2A, ANAPC1, KCNIP3, MS4A2, COG4, HTR1A, ADORA2B, COLQ, TDO2, NISCH, PRKN, GNAS, LENEP, ABHD4, GSTA3, PROK2, SLC1A1, HTR1F, KCNE2, SLC22A3, GABRR3, R3HCC1, NPY, ADGRL3, ANKRD23, ADCY3, SNCG, MYT1L, RPL18, SYT6, GRIN3A, YPEL2, EXOSC1, LYPD6B, ADORA3, CAT, ITGB3, CDK5RAP3, MAX, PANK1, CPSF4, ALDH1A1, ZNF287, PDX1, CNTF, CDK5RAP1, PLA2G4F, GLRB, SMYD3, ADRA2C, MTCH2, FOS, ASB2, C5, ADRA1D, ADCY6, KCNB1, HOMER1, CARTPT, GABBR1, NRG4, KCNQ1, LRRK2, EPB41L1, DHRS7B, CDK14, ADCY7, LNPEP, CRH, NSG2, ALDH2, DCAF8, MC2R, CRK, KCNK1, ATF2, MTFMT, PARK7, AVPR1A, CYREN, SLC5A7, SLC1A2, KCNA4, FEM1A, ATP2B2, CHRM5, GABRB2, GAD1, DUSP4, SLC1A5, ZACN, SMURF1, CFAP69, ALPK3, RAPSN, GNA12, PLA2G3, FBXW2, ALDH7A1, ADCYAP1, GRIN1, ZRANB3, TNK1, NGF, CYP2D6, CCNB1, TACR1, HOMER2, DAPK3, FAAH, TAS2R16, LPL, RYR3, EGFL7, MYOC, TPMT, OXA1L, NCS1, CDH13, CDK5, CAP1, HDAC9, PRLHR, OXTR, CACNA1B, NHERF1, P2RX3, LIMK2, JUN, MCM2, GNA13, HCRTR2, ALDH4A1, SLC6A2, MAPK3, GRK1, OGFRL1, DLGAP2, IHH, STAU2, GRIA4, CUEDC1, CIMAP3, NAGA, ADCY1, NNMT, CAP2, EDIL3, LOX, CACNG4, MNAT1, ADH7, PECR, DHX38, RCBTB1, MAPK7, NTRK2, TAC3, NIPAL2, KCNMB4, CACNA1G, LGALSL, APPBP2, HOOK1, P2RX2, KCNE3, GRIN2A, GAL, SLC22A2, KCNF1, GOLIM4, CLOCK, CYB5A, SRD5A2, GJA1, ADK, PHC2, MLLT3, GRID1, PHYH, MTMR4, CSGALNACT1, HTR2A, DIAPH3, UGT2A3, TEX2, ITGA5, SNX19, MLX, OLA1, KCNB2, MED9, CREM, NAV1, S100A10, ROR1, ZFHX3, EPHA3, NCK1, SH2D1B, FAABTP, PTGR2, HOMER3, GLRA3, VTI1A, CCDC93, DAGLB, RNF10, PLA2G1B, NPY2R, ALCAM, ACTR2, HSPG2, NR4A1, HACD3, GNAT3, HTR5A, CNR1, CA12, AKR1C4, HTR4, SYT3, PLPPR1, ALDH5A1, RXYLT1, KCNC1, ARMC8, ATF6, KCNV2, GRM7, TRIP12, TCERG1, BCL2, FRK, STAT1, MLEC, ISOC1, NDN, HMOX1, CDKAL1, OGFOD2, XBP1, DSCAM, GRIN3B, KCNC3, NKX6-1, SLC29A1, UCHL1, C2CD5, MAPK4, ADRB2, GRM5, HDAC5, RAD1, MAPK8, SOCS5, CSMD1, NRCAM, ZKSCAN5, SYT1, RECQL, RAPGEF4, RAB3A, CHRNA4, CDV3, BAD, SUPT4H1, COMT, CHRM1, SLC32A1, CACYBP, ADORA2A, P2RX1, TP53, PTGR3, CCKBR, TSPAN5, RRM2B, PPP1CB, GAPVD1, ALK, ABAT, CSNK1E, GLUD1, CNBP, PLAC8L1, KCNA3, GNAQ, EHMT1, CCHCR1, PLA2G2E, WDR41, AMHR2, SKA2, FNDC3B, SATB1, JRK, TMEM18, SLC6A1, ACACA, DRD3, HK1, KCNN2, CTNND2, ASAH1, GRIK1, JAK1, ZNF704, SLC6A11, ADORA1, ARRB1, MOB1B, ADHFE1, SLC6A3, OXSM, DLST, GRK2, CALM1, ALDH1B1, F2R, FKBP8, TMEM43, PLA2G5, ZNF585A, DRD1, PNLIPRP2, SLC6A17, NAA16, ADRA1A, CAMK4, SNCB, GRIP1, CNR2, AREL1, PATJ, PTGS2, CLIC6, PER1, ZNF286A, LHFPL6, LSAMP, ALDH3A2, TACR3, HCRTR1, CA4, ASPNAT, GNA14, SGK3, TDG, KCNN1, FMO3, GRM6, RALGAPA1, TXN2, KIFAP3, ARFRP1, SSTR1, KCNG2, TPPP3, PPP1R1B, TAC1, PNP, ALDH18A1, ZFYVE1, ASCC3, NPTX1, CHFR, NEGR1, SCN9A, HNF1B, PINK1, GSTZ1, SLC7A11, DAO, TPH2, CDK5R1, MPST, DBH, MAGI1, MTAP, ELK3, SCN1B, HIP1, BTBD1, GPR156, EXO1, ZFP36, LHX1, PLA2G4A, PRKCE, NQO1, GCNT2, TBC1D7, CACNA1I, EPHA5, SYK, PALM, FBXO3, CYP2C8, ZBTB20, DTNBP1, PNOC, ITGB1, PBX1, SCN4A, CHRNA1, CTSB, CYP2A13, FOSL2, CHRNA9, TNF, HTR1E, SLC6A15, KCNMA1, STAR, MPDZ, APLF, ZBTB11, ALDH1A2, ANAPC10, TGFB2, GRM1, KCNH2, CTSC, GFRA2, CSF2, SCN8A, HORMAD2, UGT8, TAC4, AIMP2, TRPV2, ALDH3A1, KCND2, RIMS3, TNPO1, GCLM, ADCY4, HRH1, ADRA1B, NFIB, ADRB1, BHMT, SLC1A3, EDN1, SLC18A2, SEH1L, NPTX2, RFX7, MYO1B, EPHB2, DNM2, DLGAP4, SSH2, IQSEC1, RAB11FIP1, NRXN1, ANXA6, KCNJ6, UGT2B10, ALDH8A1, SNCA, SLC22A25, GPCPD1, OAT, DRD4, RNMT, XPO6, CHRFAM7A, OSGEPL1, SSBP4, GRM2, PTDSS2, NALCN, TH, GNB1, GRM4, HGH1, LTN1, DLGAP1, SDK2, SLC18A1, RALA, ATAT1, SCN10A, CAB39, SLC1A7, ANXA4, RAD21, PHGDH, CETN3, ITGA3, SPMIP6, GRK6, CZIB, LIF, TGIF2, FAXC, NPTXR, RAB11FIP3, GABRG1, GABRA1, GABBR2, RIF1, CTNNBIP1, GABRA6, UGCG, ADCY8, ATF1, NTSR2, GDNF, CLCN7, OGFR, USF1, ZNF436, JAK2, POLR2F, ADCY5, PPP1R9B, VTA1, GRIN2D, PHB1, PTK2, CPNE4, KCNA6, EPB41L2, GRK5, OPRL1, KCNA1, CA6, DUSP6, HCRT, ALDH16A1, SLC12A3, BTBD9, DTX1, GABARAPL1, PRKCA, KLF16, CRHR1, POMC, PPIP5K2, PPM1E, FKBP1A, CBX3, MIS18BP1, SLC6A16, ACLY, MAPK15, PLCD1, PDHA2, GAD2, TPRG1, ALDH9A1, QPRT, GABRA2, CCNG1, ACHE, MGAT5, NR3C1, PLCG1, CA9, MTMR2, DISC1, AASDHPPT, FAM8A1, CCNH, LAMB1, CHRNB1, CTLA4, SYPL1, DHDH, DNAH9, NXN, TRIM8, DUSP14, STAG1, EHMT2, ADRA2A, ADRA2B, SLC1A6, CHRNA2, UCK2, CHRNA10, ARC, PXN, DAB1, RNF4, CLIC1, P2RX7, SCN11A, F10, GABRG2, GALNT15, MAP3K4, CA14, APBA1, SLC6A5, RPL30, DAGLA, MSH3, OPRK1, CHRNB2, ADCY2, GRM3, NECTIN3, ADRB3, HTR7, GRIN2B, GRIN2C, HSD17B7, ZNF462
